Paper: PMC10979990
Source: Rummagene, which extracts columns of genes from supplementary tables. Genes are given as human symbols even where the study used another organism, and not in the table's order.

Column: media-1.pdf-0-Ensembl_ID; media-1.pdf-1-Ensembl_ID
Genes (32): ABCG1, ACACA, ACSL1, ACSL3, ACSL4, ACSL5, ACSL6, ATP5ME, CHAC1, COX5A, COX6B1, DDIT3, DDIT4, EIF2AK1, EIF2AK3, EIF2AK4, ERN1, GPX4, NDUFV2, NOXA1, PINK1, PPARGC1A, PPARGC1B, PPP1R15A, RASA4B, SCD, SLC3A2, SLC7A11, TBP, TFAM, TP53, TRIB3

Column: media-1.pdf-0-Target_Gene_Name; media-1.pdf-1-Target_Gene_Name
Genes (33): ABCG1, ACACA, ACSL1, ACSL3, ACSL4, ACSL5, ACSL6, ATP5ME, CHAC1, COX5A, COX6B1, DDIT3, DDIT4, EIF2AK1, EIF2AK3, EIF2AK4, ERN1, GPX4, NDUFV2, NOXA1, PAK6, PINK1, PPARGC1A, PPARGC1B, PPP1R15A, RASA4B, SCD, SLC3A2, SLC7A11, TBP, TFAM, TP53, TRIB3

Column: media-1.pdf-2-Ensembl_Gene_ID; media-1.pdf-2-Gene_Symbol
Genes (29): ACACA, ACO2, ACSL3, ACSL4, CD1D, CPOX, DLD, DLST, FABP5, FH, H2AZ1, HMGCS1, HSD17B10, KMT5A, MCEE, MDH2, METAP1, MIX23, NCAPH2, OSTC, PRDX6, PSME1, SCD, SDHA, SDHC, SDHD, SMS, UROD, UROS

Column: media-1.pdf-3-ENSG00000110090; media-1.pdf-3-CPT1A
Genes (33): ACAA2, ACADS, ACOX1, ACSL1, BCKDHB, CA6, CPT1B, CPT2, CRAT, D2HGDH, ECH1, ENO3, FASN, FMO1, GRHPR, HADH, HAO2, HCCS, HMGCL, HSD17B11, HSD17B4, HSDL2, HSP90AA1, IDH1, ME1, PDHB, PPARD, REEP6, SLC22A5, SUCLA2, SUCLG1, UGDH, YWHAH

Column: media-1.pdf-4-ENSG00000148090; media-1.pdf-4-AUH
Genes (32): ACAA1, ACADL, ACOT8, ACSL6, ACSM3, BLVRA, CA2, CA4, CEL, CIDEA, CRYZ, CYP1A1, ECI1, ECI2, ENO2, EPHX1, FABP7, GABARAPL1, GPD2, HADHB, HIBCH, INMT, LDHA, LTC4S, MGLL, MIF, NBN, PDHA1, PPARA, PTPRG, RETSAT, SUCLG2

Column: media-1.pdf-5-ENSG00000135821; media-1.pdf-5-GLUL
Genes (33): AADAT, ACADVL, ACSL5, ACSS1, BMPR1B, BPHL, CBR1, CBR3, CD36, DECR1, ECHS1, EHHADH, ELOVL5, ERP29, FABP1, FABP12, FABP3, FABP4, G0S2, GAPDHS, GPD1, HSD17B7, IDH3B, IL4I1, NSDHL, NTHL1, ODC1, PCBD1, RDH16, TDO2, TP53INP2, UBE2L6, VNN1

Column: media-1.pdf-6-ENSG00000138698; media-1.pdf-6-RAP1GDS1
Genes (28): ACADM, ACAT2, ACOT2, ADH7, CPT1C, CYP4A11, CYP4A22, DHCR24, ETFDH, FABP2, FABP6, GAD2, GCDH, GSTZ1, HMGCS2, HPGD, HSPH1, IDH3G, IDI1, LGALS1, MAOA, MDH1, MLYCD, PPARG, PTS, RDH11, S100A10, SERINC1

Column: media-1.pdf-12-Gene
Genes (37): ACAA2, ACAT2, ATP5ME, CALR, CDC5L, COX5A, COX6B1, COX7A2, CTSS, DDT, DDX5, DNAJC9, FIS1, GAPDH, GOT2, ILF3, MDH2, MIF, NAXE, NDUFV2, NSF, PARK7, PPP1CA, PPP2CA, PRDX1, PRDX2, PRDX5, PRDX6, PSME1, RPL7, RPLP2, RPS27A, SOD1, TPI1, TUBB4B, UBE2I, UBE2V1
